Paper: PMC10026218
Source: Rummagene, which extracts columns of genes from supplementary tables. Genes are given as human symbols even where the study used another organism, and not in the table's order.

Column: supp_table_2_ddac276.xlsx-Arkusz_1-Unnamed_1
Caption: preferred by FEM1C occur in 292 human proteins, making them all its putative substrates (**Supplementary Material, Table S2**)  Click here for additional data file
Genes (275): AAMP, ABCG1, ABCG4, ACSM4, ADAP2, AMBRA1, ANAPC10, ANKRD63, APH1B, AQP8, ARL4A, ARL4C, ARL4D, ARL5A, ARMC7, ASTN2, BDNF, BET1, BOD1L1, C11orf16, C17orf100, C1orf56, C2orf81, C8orf89, CACNA1I, CACTIN, CACUL1, CASP8AP2, CBX8, CC2D1A, CC2D2A, CCDC106, CCDC34, CCDC43, CCNL1, CCNL2, CD37, CDKN1C, CEACAM18, CEP126, CFAP298, CIROZ, CPSF6, CRELD1, CSNK2B, CSTF3, CSTL1, CWC27, CYP2F1, CYTL1, DAW1, DDX47, DEPDC1, DHX8, DLC1, DNAJC21, DNASE1L2, DPRX, EDN2, EED, EEPD1, EMC1, EMC7, EVPL, EXOC3L2, FAM110C, FAM133A, FAM174B, FAM174C, FAM78A, FBRS, FBXO4, FBXO42, FES, FGFR1, FIBCD1, FXYD1, FXYD5, FZR1, GCNT7, GDPD5, GGACT, GIP, GLG1, GLYCTK, GOLGA8A, GOLGA8B, GOLGA8G, GOLGA8H, GOLGA8J, GOLGA8K, GOLGA8M, GOLGA8N, GOLGA8O, GOLGA8Q, GOLGA8R, GOLGA8S, GOLGA8T, GPC1, GPC4, GPC6, GSTT4, GTPBP4, HAUS4, HAX1, HBA2, HBM, HBZ, HLCS, HMG20A, HPSE2, HRCT1, HS6ST2, HSD17B3, IFNE, IGSF8, ING2, INTS15, IRS4, KANSL1L, KAT14, KCNG2, KCNMB2, KCTD21, KIAA0319, KIF26B, KLC1, KLK7, KRABD4, KRT3, KRT4, KRT71, KRT72, KRT73, KRT74, LIPC, LOC102725191, LRRK1, LTBP3, LY6G6F, LYZL6, MANBAL, MATN2, MBD5, MIDEAS, MOB1A, MOB1B, MOB2, MOK, MPPE1, MRE11, MRPL42, MRPL51, MRPS9, MYCBPAP, NANOS1, NANOS2, NBN, NDST3, NDST4, NGDN, NOB1, NOTCH2NLR, NTNG2, NUP58, OR13J1, OR1L6, OR2T12, OR2T33, OR52M1, OR56A1, P2RY6, PAK2, PAK4, PAPOLA, PARP16, PCGF1, PDGFD, PDS5B, PEAR1, PEX10, PEX11A, PHF3, PHF5A, PIK3AP1, PLSCR2, PLSCR4, PMPCA, PNISR, PNMA8B, PNN, POLR3D, PPIL4, PPP1CB, PPP1R21, PRMT1, PRMT8, PRSS48, PTPN11, PWWP3A, RAD54L, RBM18, RBM8A, RBP5, RDH8, REXO1, RHAG, RHOT1, RNF113B, RNF170, RNF213, RPL15, RPS16, RPS28, RPS5, RPS6KB2, RPTOR, RRP8, RSU1, RTRAF, SAGE1, SARAF, SCGB1D1, SCT, SDHAF2, SELENOV, SGO2, SIGLEC9, SIL1, SLC67A1, SNRPC, SNRPD3, SPEF1, SPINT4, SPTY2D1, ST3GAL1, STS, STX16, SZRD1, TAC1, TAFA3, TAFA4, TBC1D30, TCERG1L, THOC2, TMEM187, TMOD4, TNPO3, TRIM47, TSPEAR, TTBK2, TTC33, TTC36, UBE2F, UHRF2, UPF2, USP19, UTP11, VEGFA, VN1R3, VPS50, WDR33, WDR46, WIPF3, XYLT1, XYLT2, YTHDC1, ZC3H12B, ZDHHC6, ZMYND11, ZNF239, ZNF45, ZNF615, ZNF638, ZNF880

Column: supp_table_2_ddac276.xlsx-Arkusz_1-Unnamed_8
Caption: preferred by FEM1C occur in 292 human proteins, making them all its putative substrates (**Supplementary Material, Table S2**)  Click here for additional data file
Genes (261): AAMP, ABCG1, ABCG4, ACSM4, ADAP2, AMBRA1, ANAPC10, ANKRD63, APH1B, AQP8, ARL4A, ARL4C, ARL4D, ARL5A, ARMC7, ASTN2, BDNF, BET1, BOD1L1, C11orf16, C17orf100, C1orf56, C2orf81, C8orf89, CACNA1I, CACTIN, CACUL1, CBX8, CC2D2A, CCDC106, CCDC34, CCDC43, CCNL1, CCNL2, CD37, CDKN1C, CEACAM18, CEP126, CFAP298, CPSF6, CRELD1, CSTF3, CSTL1, CWC27, CYP2F1, CYTL1, DAW1, DDX47, DEPDC1, DHX8, DLC1, DNAJC21, DNASE1L2, DPRX, EDN2, EED, EEPD1, EMC1, EMC7, EVPL, FAM110C, FAM133A, FAM174B, FAM174C, FAM78A, FBRS, FBXO4, FBXO42, FES, FGFR1, FIBCD1, FXYD1, FXYD5, FZR1, GCNT7, GDPD5, GGACT, GIP, GLG1, GLYCTK, GOLGA8A, GOLGA8B, GOLGA8H, GOLGA8K, GOLGA8M, GOLGA8N, GOLGA8O, GOLGA8Q, GOLGA8R, GOLGA8S, GPC1, GPC4, GPC6, GSTT4, GTPBP4, HAUS4, HAX1, HBM, HBZ, HLCS, HMG20A, HPSE2, HRCT1, HS6ST2, HSD17B3, IFNE, IGSF8, ING2, INTS15, IRS4, KANSL1L, KAT14, KCNG2, KCNMB2, KCTD21, KIAA0319, KIF26B, KLC1, KLK7, KRABD4, KRT3, KRT4, KRT71, KRT72, KRT73, KRT74, LIPC, LOC102725191, LOC122513141, LOC128071544, LOC128092249, LRRK1, LTBP3, MANBAL, MATN2, MBD5, MIDEAS, MOB1A, MOB1B, MOB2, MOK, MPPE1, MRE11, MRPL42, MRPL51, MRPS9, MYCBPAP, NANOS1, NANOS2, NBN, NDST3, NDST4, NGDN, NOB1, NOTCH2NLR, NTNG2, NUP58, OR13J1, OR1L6, OR2T12, OR2T33, OR52M1, P2RY6, PAK2, PAK4, PAPOLA, PARP16, PCGF1, PDGFD, PDS5B, PEAR1, PEX10, PEX11A, PHF3, PHF5A, PIK3AP1, PLSCR2, PLSCR4, PMPCA, PNISR, PNMA8B, PNN, POLR3D, PPIL4, PPP1CB, PPP1R21, PRMT1, PRMT8, PRSS48, PTPN11, PWWP3A, RAD54L, RBM18, RBM8A, RDH8, REXO1, RHAG, RHOT1, RNF113B, RNF170, RNF213, RPL15, RPS16, RPS28, RPS5, RPS6KB2, RPTOR, RRP8, RSU1, RTRAF, SAGE1, SARAF, SCGB1D1, SDHAF2, SELENOV, SGO2, SIGLEC9, SIL1, SLC67A1, SNRPC, SNRPD3, SPEF1, SPINT4, SPTY2D1, ST3GAL1, STS, STX16, SZRD1, TAC1, TAFA3, TAFA4, TBC1D30, TCERG1L, THOC2, TMEM187, TMOD4, TNPO3, TRIM47, TSPEAR, TTBK2, TTC33, TTC36, UBE2F, UHRF2, UPF2, USP19, UTP11, VEGFA, VPS50, WDR33, WIPF3, XYLT1, XYLT2, ZC3H12B, ZDHHC6, ZMYND11, ZNF239, ZNF45, ZNF615, ZNF638, ZNF880
